Paper: PMC12837560
Gene lists read by software from the paper's tables and supplementary files (Rummagene). Names were converted to human gene symbols, whatever the organism studied; row order is not kept.

Column: animals-16-00254.nxml-Table_2-Unnamed_0
Genes (6): CLDN11, CLDN3, CLDN5, GAPDH, GJA1, OCLN
